Source: Rummagene, which extracts columns of genes from supplementary tables. Genes are given as human symbols even where the study used another organism, and not in the table's order.

Genes (10): TLR1 TLR10 TLR3 TLR5 TLR2 TLR7 TLR8 TLR9 TLR4 TLR6
Column: main.nxml--Receptor
Caption: **Table 2**  The Human TLR FamilyTLR1TLR2Multiple lipoproteinsZymosan (β-glucan)TLR3TLR4TLR5TLR6TLR7Loxoribine (a guanosine analog)Single-stranded RNATLR8Phagocytized bacterial RNATLR9TLR10

Paper: PMC7147077
